Gene lists read by software from the paper's tables and supplementary files (Rummagene). Names were converted to human gene symbols, whatever the organism studied; row order is not kept.

Genes (34): BCAT1, CCND1, CDC25C, CDKN2B, CFB, CKAP2L, COL1A1, COL6A3, CSPG4, CYFIP2, EDN1, EIF4A1, ERBB2, FBLN5, FZD1, GAPDH, GAS1, GBP2, IRF7, IRF9, KIF14, PDLIM7, PLAC8, PLAUR, RFC2, RPS19, SERPINE1, SLC11A1, SUCLA2, TCHH, TERT, UBE2C, UCHL1, YBX3
Column: JO2022-3487859.pdf-4-Unnamed_0

Genes (15): BAP1, CSMD3, DNAH9, DST, FBN2, HMCN1, KDM5C, LRP2, MTOR, MUC16, PBRM1, SETD2, SPEN, TTN, VHL
Column: JO2022-3487859.pdf-9-Unnamed_0; JO2022-3487859.pdf-9-Unnamed_4

Paper: PMC10279501
